Paper: PMC4265372
Source: Rummagene, which extracts columns of genes from supplementary tables. Genes are given as human symbols even where the study used another organism, and not in the table's order.

Column: BMRI2014-210469.nxml--Gene_name
Caption: OA patient. Results from the two microarray analyses for select genes were listed in **Table 4**  Differential expression of selected genesCCL5CCR5FCGR3BFCGR2BIL6IL7RIL8IL23ALILRB1LILRB3TLR8TLR7HLA-DRB1S100A8S100A9PTPRCSYKBMP6CPA3CPMADAMTS5ADAM28MMP10MMP1FGFR3SOX-9POSTNCOL2A1COL11A1COL1A1ACAN
Genes (30): ACAN, ADAM28, ADAMTS5, BMP6, CCL5, CCR5, COL11A1, COL1A1, COL2A1, CPA3, CPM, CXCL8, FCGR2B, FCGR3B, FGFR3, HLA-DRB1, IL23A, IL6, IL7R, LILRB1, LILRB3, MMP1, MMP10, POSTN, PTPRC, S100A8, S100A9, SYK, TLR7, TLR8

Column: BMRI2014-210469.pdf-4-Unnamed_1
Genes (42): AGT, AOAH, AOX1, APOE, BDKRB2, BMP6, C1QA, C1QB, C1RL, C3, CCL20, CCL5, CCR5, CFB, CFD, CFI, CR1, CXCL1, CXCL13, CXCL2, CXCL3, CXCL8, CXCL9, CXCR4, FABP4, FCER1A, IL1B, IL1RN, IL23A, IL6, ITIH4, LBP, LYZ, PTGS2, S100A8, S100A9, TLR1, TLR2, TLR4, TLR5, TLR7, TLR8

Column: BMRI2014-210469.pdf-5-Unnamed_1
Genes (42): ADGRB3, AIF1, ALOX5, ANGPT2, ANGPTL4, ANXA1, AOC3, B4GALT1, BCL6, C4BPA, C7, CD14, CD163, CD40, CDO1, CLEC7A, CXCL8, EREG, F11R, FN1, FOS, GPR68, IL1B, IL6, ITGB2, KDM6B, KLKB1, LY86, MASP1, NFATC4, NLRC4, NOD1, PLA2G7, PTGS2, SERPINA1, SERPINA3, SFRP1, SIGLEC1, TNFAIP6, TNFRSF1B, VASH1, VEGFA

Column: BMRI2014-210469.pdf-6-Unnamed_1
Genes (40): ADAM8, ANGPT1, ARHGAP22, B4GALT1, BTG1, C3, CCN1, COL8A1, COL8A2, CSPG4, CTNNB1, DLL4, EPAS1, FGF1, FGF10, FGF18, FGFR2, FLT1, FN1, GREM1, HHEX, KDR, LIF, MEOX2, MFGE8, NOTCH4, NRP1, PLXDC1, PTPRB, RHOB, SFRP2, SOX17, TBXA2R, TGFB2, TGFBR2, THBS1, TNFRSF12A, TSPAN12, TYMP, WNT5B

Column: BMRI2014-210469.pdf-7-Unnamed_0
Genes (36): ACAN, BMP6, BMP8B, CHRDL2, COL11A1, COL1A1, COL2A1, CYB5R2, DHCR24, DHCR7, FDXR, FGF18, FGFR3, FRZB, GDF10, GLI2, HMGCR, HMGCS1, IGFBP4, LSS, MEPE, MMP9, PAPSS2, PAX1, POSTN, PRELP, PTHLH, RUNX2, SC5D, SIGMAR1, SOX9, SQLE, SRD5A1, TGFB2, TGFBR2, TRPS1

Column: BMRI2014-210469.pdf-8-Unnamed_0
Genes (11): ABCG1, ADM, CYP39A1, HSD3B7, RAD54B, RDM1, REV3L, RFC5, SOD2, TOP2A, TYMS

Column: BMRI2014-210469.pdf-10-IL23A
Genes (10): BMP6, HLA-DRB1, LILRB1, LILRB3, PTPRC, S100A8, S100A9, SYK, TLR7, TLR8

Column: BMRI2014-210469.pdf-12-Unnamed_0
Genes (7): CCL5, CCR5, CXCL8, FCGR2B, FCGR3B, IL6, IL7R
